Gene lists read by software from the paper's tables and supplementary files (Rummagene). Names were converted to human gene symbols, whatever the organism studied; row order is not kept.

Genes (201): LILRB2 GZMA CSF1R A2M LST1 BGN MFAP4 CTSL CYBA GNLY CD53 ARHGAP9 CCL19 UBA7 DOK3 FCER1G CXCR4 MS4A1 ACKR1 CD3D FCGR2A CHI3L1 VIM ITM2A CD209 PRF1 AEBP1 CD163 MS4A6A CD74 CCR7 GIMAP4 CCL2 GAS1 HLA-DMB STAB1 HCST CCL13 C1QA HLA-DOA LYZ NKG7 IL32 LCP1 TNFRSF4 DEPP1 RNASE6 MMP9 AIF1 SAA1 CCR1 SLAMF8 C1R EVI2A APOE GPSM3 DUSP4 PTPRC CD79A C1S UCP2 SPI1 GPR183 IRF1 ATP2A3 HLA-DMA AKNA HLA-F FERMT3 CD7 LTB RNASE1 OTOP3 MS4A7 MGAT1 ICAM3 MPEG1 JAK3 RAC2 RASAL3 CD52 ARHGAP45 PDGFRB VCAM1 FMOD CXCR3 BTN3A2 HLA-C CSF1 MYO1G LAX1 GPR15 RGS1 SELPLG TNFRSF14 PIM2 CYBB SIGLEC10 IGLL5 ARHGDIB JCHAIN CD14 TAGAP CD2 CCL21 SIGLEC1 HLA-DRB1 CTSZ LAIR1 EMILIN1 TENT5C TMEM119 HLA-DPA1 SPN HLA-DRA HLA-DQA2 TBC1D10C NCKAP1L CTLA4 CXCL9 CSF2RB OTX1 CD27 CD37 COL6A2 CALHM6 EVI2B SLC35G1 GZMB CD79B ITGB2 DERL3 PCOLCE IRF8 ADA2 MAFB MZB1 CST3 LAPTM5 CORO1A OLFML3 RARRES2 TYROBP SLAMF7 CTSK FMNL1 ACP5 SERPINA1 FGL2 SASH3 TNFRSF17 C1orf162 C1QC VSIR EPCAM GBP5 CXCR6 TMEM176A CLEC10A GIMAP7 CTSS C1QB CD4 SIRPA ANXA6 TMEM176B FOLR2 CCR5 APOBR DOK2 THEMIS2 CCR2 ACAP1 C3 HLA-DPB1 PRELP CCL22 HLA-E IL2RG GSTA4 CCR4 IL10RA GIMAP6 KCTD12 TNFRSF1B CD84 FPR3 CD3E C16orf54 CIITA IL7R PTGDS LILRB4 UBD BTN3A1 SIT1 SERPING1 IRF4 P2RY13 GIMAP1 SRGN
Column: Table_2.docx-0-Name
Caption: differentially expressed both in the TCGA and the GEO data ( Figure 5 and **Supplementary Table 2**)  Click here for additional data file

Genes (59): WSCD2 JAG1 GRIA4 ZNF804A CD1E CNTN5 REG1A CNKSR2 MACROD2 CDH9 LRRK2 FAM135B MUC17 FAR1 DPYD OR2F2 PTPN13 CCL1 ZNF716 LRP4 NRCAM OR4A15 PCDHGA12 ZNF280B VCAM1 KRT6A XIRP2 STON1-GTF2A1L ASTN2 GRIA3 COQ8B MDGA2 PCDHGA3 MRC1 DSP CEP250 PCDHA2 AFF2 OR8D4 ZNF616 FAT3 DCC CFAP92 CLSTN2 FLNC REV3L COL15A1 NCAM2 CDK8 DOP1A NRG3 TEX13A CAMTA2 GFRAL LHCGR PIP5K1B SERPINA9 COL11A1 GRM7
Column: Table_1.docx-0-Gene_Symbol
Caption: = 0.042 were significantly less mutated in the high-infiltration group ( Figure 2 and **Supplementary Table 1**)  Click here for additional data file

Paper: PMC8907422
